Gene lists read by software from the paper's tables and supplementary files (Rummagene). Names were converted to human gene symbols, whatever the organism studied; row order is not kept.

Genes (48): CCNB1 ORC6 PTTG1 GPR160 EGFR ESR1 KRT14 SLC39A6 CEP55 CCNE1 CDH3 MELK CDC20 ANLN FGFR4 BRD2 MMP11 GRB7 MIA ERBB2 KRT5 ACTR3B UBE2T RRM2 CDC6 BCL2 BAG1 KRT17 MKI67 MAPT SFRP1 MYBL2 BIRC5 TYMS FOXA1 PGR BLVRA UBE2C MLPH KIF2C MDM2 CENPF EXO1 CXXC5 FOXC1 MYC TMEM45B PHGDH
Column: oncotarget-09-7036.nxml--Gene_name
Caption: In Table **4**  Differentially expressed genes between spiked and unspiked samples using NanoStringDiff methodp-valueACTR3BANLNBAG1BCL2BIRC5BLVRACCNB1CCNE1CDC20CDC6CDCA1CDH3CENPFCEP55CXXC5EGFRERBB2ESR1EXO1FGFR4FOXA1FOXC1GPR160GRB7KIF2CKNTC2KRT14KRT17KRT5MAPTMDM2MELKMIAMKI67MLPHMMP11MYBL2MYCORC6LPGRPHGDHPTTG1RRM2SFRP1SLC39A6TMEM45BTYMSUBE2CUBE2T

Genes (16): KRT5 PUM1 MRPL19 BIRC5 SF3A1 CDH3 TFRC MMP11 EGFR MAPT GUSB PSMC4 RPLP0 CCNE1 ACTB ANLN
Column: oncotarget-09-7036.nxml--Unnamed_1

Genes (49): MLPH PTTG1 CCNB1 PGR FOXA1 RRM2 TMEM45B KIF2C ESR1 CENPF ANLN NDC80 NUF2 MYBL2 UBE2T CCNE1 CDH3 MYC CEP55 BIRC5 BCL2 FGFR4 FOXC1 MELK UBE2C CXXC5 MAPT PHGDH GPR160 KRT17 BLVRA ORC6 MKI67 EXO1 CDC20 MIA ACTR3B SFRP1 GRB7 ERBB2 CDC6 TYMS KRT5 MDM2 BAG1 MMP11 KRT14 EGFR SLC39A6
Column: oncotarget-09-7036.nxml--NanoString_PAM50_Genes

Paper: PMC5805534
